Paper: PMC11932887
Gene lists read by software from the paper's tables and supplementary files (Rummagene). Names were converted to human gene symbols, whatever the organism studied; row order is not kept.

Column: JSP2-8-e70060.nxml-TABLE_1-Gene
Genes (5): GAPDH JUN KRAS RAP1B TNF

Column: JSP2-8-e70060-s003.xlsx-Sheet1-MAPK_signaling_pathway
Genes (267): AKT1 AKT2 AKT3 ARRB1 ARRB2 ATF2 ATF4 BDNF BRAF CACNA1A CACNA1B CACNA1C CACNA1D CACNA1E CACNA1F CACNA1G CACNA1H CACNA1I CACNA1S CACNA2D1 CACNA2D2 CACNA2D3 CACNA2D4 CACNB1 CACNB2 CACNB3 CACNB4 CACNG1 CACNG2 CACNG3 CACNG4 CACNG5 CACNG6 CACNG7 CACNG8 CASP3 CD14 CDC25B CDC42 CHP1 CHP2 CHUK CRK CRKL DAXX DDIT3 DUSP1 DUSP10 DUSP14 DUSP16 DUSP2 DUSP3 DUSP4 DUSP5 DUSP6 DUSP7 DUSP8 DUSP9 ECSIT EGF EGFR ELK1 ELK4 FAS FASLG FGF1 FGF10 FGF11 FGF12 FGF13 FGF14 FGF16 FGF17 FGF18 FGF19 FGF2 FGF20 FGF21 FGF22 FGF23 FGF3 FGF4 FGF5 FGF6 FGF7 FGF8 FGF9 FGFR1 FGFR2 FGFR3 FGFR4 FLNA FLNB FLNC FOS GADD45A GADD45B GADD45G GNA12 GNG12 GRB2 HRAS HSPA1A HSPA1B HSPA1L HSPA2 HSPA6 HSPA8 HSPB1 IKBKB IKBKG IL1A IL1B IL1R1 IL1R2 JMJD7-PLA2G4B JUN JUND KRAS LAMTOR3 MAP2K1 MAP2K2 MAP2K3 MAP2K4 MAP2K5 MAP2K6 MAP2K7 MAP3K1 MAP3K11 MAP3K12 MAP3K13 MAP3K14 MAP3K2 MAP3K20 MAP3K3 MAP3K4 MAP3K5 MAP3K6 MAP3K7 MAP3K8 MAP4K1 MAP4K2 MAP4K3 MAP4K4 MAPK1 MAPK10 MAPK11 MAPK12 MAPK13 MAPK14 MAPK3 MAPK7 MAPK8 MAPK8IP1 MAPK8IP2 MAPK8IP3 MAPK9 MAPKAPK2 MAPKAPK3 MAPKAPK5 MAPT MAX MECOM MEF2C MKNK1 MKNK2 MOS MRAS MYC NF1 NFATC2 NFATC4 NFKB1 NFKB2 NGF NLK NR4A1 NRAS NTF3 NTF4 NTRK1 NTRK2 PAK1 PAK2 PDGFA PDGFB PDGFRA PDGFRB PLA2G10 PLA2G12A PLA2G12B PLA2G1B PLA2G2A PLA2G2C PLA2G2D PLA2G2E PLA2G2F PLA2G3 PLA2G4A PLA2G4B PLA2G4E PLA2G5 PLA2G6 PPM1A PPM1B PPP3CA PPP3CB PPP3CC PPP3R1 PPP3R2 PPP5C PRKACA PRKACB PRKACG PRKCA PRKCB PRKCG PRKX PTPN5 PTPN7 PTPRR RAC1 RAC2 RAC3 RAF1 RAP1A RAP1B RAPGEF2 RASA1 RASA2 RASGRF1 RASGRF2 RASGRP1 RASGRP2 RASGRP3 RASGRP4 RELA RELB RPS6KA1 RPS6KA2 RPS6KA3 RPS6KA4 RPS6KA5 RPS6KA6 RRAS RRAS2 SOS1 SOS2 SRF STK3 STK4 STMN1 TAB1 TAB2 TAOK1 TAOK2 TAOK3 TGFB1 TGFB2 TGFB3 TGFBR1 TGFBR2 TNF TNFRSF1A TP53 TRAF2 TRAF6

Column: JSP2-8-e70060-s010.xlsx-Sheet1-id
Genes (1326): A4GALT AASDH ABCA5 ABCB1 ABCC3 ABCC4 ABCG2 ABHD10 ABHD17C ABLIM3 ACE ACER1 ACHE ACOD1 ACOT11 ACOT12 ACOX3 ACP6 ACR ACRBP ACSM5 ACTL7A ADAMTS10 ADAMTSL5 ADCK2 ADCYAP1R1 ADIPOR1 ADORA3 ADRA1A AFF3 AFG1L AGAP1 AGAP5 AGBL1 AGBL2 AGBL3 AGRN AHCY AHDC1 AHSP AIF1 AK1 AK9 AKAP19 AKT1 ALKBH5 ALOX12 ALOXE3 ALPG ALPL ALPP ALS2CL AMDHD1 AMN AMN1 AMY1C ANK1 ANKFY1 ANKK1 ANKRD13B ANKRD33 ANKRD34B ANKRD9 ANKZF1 AP1M2 AP4M1 APLN APLP1 APOE AQP1 AQP10 AQP5 ARHGAP40 ARHGEF15 ARHGEF16 ARHGEF37 ARHGEF5 ARPIN ASB10 ASB7 ASCC1 ASF1A ASIC4 ATF3 ATOSA ATP1A3 ATP1B2 ATXN7 ATXN7L2 AXL B3GALNT1 B3GNT7 BAIAP3 BBOF1 BBS9 BCKDHB BCL2L1 BCO2 BEND2 BHLHE23 BHLHE41 BICDL2 BLMH BLOC1S2 BLVRB BNIP5 BPGM BPIFB2 BRD3OS BSG BTBD2 BTD BTNL3 BTNL8 C10orf105 C12orf60 C15orf62 C17orf58 C19orf47 C1QTNF3 C1QTNF8 C1orf216 C20orf204 C21orf58 C22orf15 C2CD4C C2orf92 C5orf58 C9orf50 CA1 CA2 CA5A CA6 CABP5 CALD1 CALML5 CAPN7 CARD10 CARF CARHSP1 CARM1 CASKIN1 CASTOR2 CATSPERG CAV1 CAVIN2 CBY1 CCDC15 CCDC152 CCDC163 CCDC180 CCDC191 CCDC66 CCDC78 CCDC82 CCIN CCL24 CCL3 CCL8 CCNT2 CD109 CD200 CD22 CD24 CD79A CD80 CD86 CD9 CDC14C CDC42EP5 CDH1 CDH22 CDH9 CDK15 CDK5R2 CDKL1 CDX1 CEACAM18 CEACAM19 CEBPD CELF6 CENPK CENPV CENPVL2 CEP152 CEP44 CEP68 CEP76 CEP83 CEPT1 CERS3 CFAP107 CFAP161 CFAP45 CFAP77 CFL2 CHADL CHCHD6 CHRM1 CHRNE CHST5 CIMAP1D CLCN1 CLDN16 CLDN6 CLEC1B CLEC20A CLEC2L CLIC2 CLK2 CLK4 CLN8 CLPS CLU CMA1 CMTM5 CNFN CNGB1 CNN1 CNOT3 CNOT9 CNPY4 CNTNAP1 CNTNAP3 CNTNAP3B COCH COL13A1 COL26A1 COLQ COQ3 CORT CREB3L1 CREBZF CRLF1 CRYAB CRYBA1 CRYZ CSF1 CSPP1 CTDSPL CTIF CTRB2 CTSE CTSK CTXN1 CXCL3 CYGB CYP26A1 CYP2A13 CYP4V2 DAAM2 DBF4B DCAF1 DCAF10 DCAF12 DCAF12L2 DCAF15 DCT DDI2 DDIT4 DDN DDX25 DDX5 DEFB124 DEMA1 DENR DES DGCR8 DHX32 DHX9 DIP2A DIRAS1 DIXDC1 DLEC1 DLEU7 DMRTC1 DMTN DMWD DNAAF11 DNAAF4 DNAAF8 DNAH1 DNAJB13 DNAJC17 DNAJC5G DNAL4 DND1 DNM3 DPCD DPH7 DPT DPYS DPYSL3 DPYSL4 DRAXIN DUSP15 DUSP16 DUSP4 DUSP8 DUX4 DUXA DXO DYNC2I1 DYRK1B DYRK3 E2F2 EEFSEC EFCAB7 EFNA1 EGFL6 EID3 EIF4G1 EIF5AL1 ELAPOR2 ELFN1 ELOVL7 EMC3 EMILIN1 EN2 ENKUR ENTPD2 ENTPD5 ENTPD7 EP400 EPHB1 EPHB2 EPHX3 EPM2AIP1 ERCC3 EREG ERLIN2 ERMN ESPN ESRRB ETFRF1 ETV7 EVPL EVX1 EXOC3L1 F13A1 FADS3 FAIM2 FAM131C FAM156B FAM180A FAM181A FAM185A FAM209B FAM20C FAM219A FAM219B FAM229A FAM3C FAM81B FAXDC2 FBLN2 FBXL12 FBXL19 FBXO4 FBXO44 FBXO7 FCER1G FCGR1A FCRLA FDX2 FECH FEN1 FETUB FGF7 FGF9 FGFBP3 FGFRL1 FIBCD1 FIZ1 FKBP1B FKBP8 FN3K FNDC9 FOLR1 FOXB1 FOXC1 FOXD4L5 FOXF1 FOXH1 FOXJ1 FOXK1 FOXN1 FOXO4 FOXRED1 FREY1 FSD2 FSTL1 FSTL3 FXR2 FYRD1 G3BP1 GABRB2 GABRG2 GABRR3 GAL GALNT2 GARIN1A GAS1 GATA1 GATM GBA2 GBP6 GDF5 GDPD3 GFI1B GFRA3 GIPR GK5 GLIS1 GLO1 GLRX5 GLYATL3 GMPPB GMPR GNG11 GNG8 GNMT GOLGA6L9 GP1BB GP6 GP9 GPAT4 GPC4 GPER1 GPHRB GPR119 GPR139 GPR15LG GPR19 GPR25 GPR34 GPR37L1 GPR88 GPX2 GRAMD1C GRAP GREP1 GRIN2C GRIN3A GSPT1 GSX1 GUCD1 GUCY1B1 GYPA GYPB GYPC GYPE H1-7 H2AC12 H2AC8 H2BC15 H2BC26 H2BW2 H3C10 H6PD HACE1 HAGH HAUS3 HBQ1 HBZ HDAC5 HDGF HDGFL1 HDGFL3 HDHD3 HEMGN HEPACAM2 HESX1 HGD HGFAC HIF3A HMBS HMG20B HMHB1 HMX1 HMX2 HNF1B HOOK1 HOOK2 HOXA10 HPF1 HPGDS HR HRC HRH1 HRH3 HRK HSD11B2 HSDL1 HSF5 HSPB9 HTRA1 HTRA4 HUS1 ICE2 IFI27 IFIT1B IFNL2 IFT46 IGF2BP2 IGFALS IGFBP2 IGHMBP2 IGSF6 IL17REL IL1RN IL26 IL27 IL38 IL40 IMPG2 INCA1 INHBA INO80 IPO11 IPO9 IQCK IRAK1 IRGM ISLR ISLR2 ITGA2B ITGB1BP2 ITGB3 ITPRID1 JAG1 JAG2 JUN KANK2 KANK3 KANSL3 KATNBL1 KBTBD2 KCNC3 KCND3 KCNH3 KCNK17 KCNN2 KCNQ3 KCTD18 KCTD2 KDM3A KDM8 KHDC1 KIAA0319 KIF11 KIF1A KIF26B KIFC3 KLC3 KLF1 KLF16 KLHDC1 KLHDC8A KLHL33 KLKB1 KLRC1 KRABD1 KRT33A KRT4 KRT7 KRT73 KRT81 KRT9 KRTAP10-12 KRTAP10-8 KRTAP11-1 KRTAP15-1 KRTAP2-1 KRTAP23-1 KRTAP3-3 KRTAP4-12 KRTAP5-10 KRTAP5-4 KYAT1 LALBA LAMA3 LAMB1 LASP1NB LCAT LCE1A LCE2A LCE2B LCE3A LCOR LDB3 LDHAL6A LDLRAD2 LEFTY1 LENG8 LGALS12 LGALS3 LGALS3BP LGALS4 LGALS7 LGI3 LGR6 LHB LHFPL4 LHFPL5 LHX3 LIM2 LIME1 LIN9 LIPE LKAAEAR1 LMNA LMO1 LOC101927345 LOC647264 LONRF1 LOXL2 LPL LRFN2 LRIF1 LRP3 LRRC10 LRRC2 LRRC26 LRRC3C LRRC58 LRRC61 LRRC74A LRRC74B LRRC75B LRRN2 LRSAM1 LSR LTA LTN1 LUC7L3 LY6G6D LY6G6F LYG1 LYL1 LYNX1 LYPD6B LYRM7 MACROH2A2 MAFA MAG MAGEF1 MAN2B2 MAP10 MAP1A MAP1LC3A MAP3K12 MAP3K7CL MAP3K9 MAPK8IP1 MARCO MBNL3 MC5R MCAT MCM9 MDK MED24 MEGF6 MESP2 MEX3D MGLL MIMS2 MINK1 MIOX MKRN1 MKRN3 MKX MLH3 MLYCD MMD MMP1 MMP17 MMP28 MMS22L MOAP1 MOCS3 MOGS MOS MOXD1 MPIG6B MPP1 MRC2 MRPL1 MS4A18 MSH5 MSI2 MT-ATP8 MT-ND1 MT-ND2 MT-ND3 MT-ND4L MT-ND5 MT-ND6 MT1A MT1B MT1E MT1HL1 MT3 MTA3 MTG1 MTSS2 MUC4 MUC8 MUSK MXI1 MYEF2 MYEOV MYG1 MYL1 MYL4 MYL9 MYMK MYOG NAP1L5 NAPA NAT10 NAT14 NATD1 NAV3 NCAM2 NCAPH NCR3 NDRG4 NECAB2 NEGR1 NEK3 NEU3 NEURL1B NEUROG3 NEXN NFASC NGF NIBAN3 NIF3L1 NIP7 NIPAL1 NKAPL NKIRAS2 NKX1-2 NKX2-3 NLRP6 NMBR NMU NOBOX NOC4L NOTO NOVA2 NPC1L1 NPPA NPRL3 NPTX1 NQO1 NR1D2 NRDE2 NRGN NRXN2 NSUN7 NT5E NT5M NUDT6 NUDT7 NUF2 NUP155 NXPH4 NYX ODAD4 OLFML2B OR10H2 OR10H4 OR10Z1 OR11A1 OR1J1 OR1J4 OR1S1 OR2A25 OR2AG1 OR2AG2 OR2B6 OR2H2 OR2T8 OR2V2 OR4D10 OR51F1 OR52I2 OR5D13 OR5K1 OR5V1 OR7D4 OR7E24 OR8D2 OR8U1 OR9A2 OR9Q1 ORM1 ORMDL3 OSBP2 OSBPL9 OSCAR OSGIN1 OTOA OTOF OTOR OTOS OTUD6A OXT OXTR P2RX3 P2RX5 P2RY12 PACRG PADI3 PAGE2B PAK4 PAK6 PALMD PAN2 PAPPA PARD6A PATE3 PAX4 PC PCDHA7 PCDHGA7 PCGF5 PCGF6 PCOLCE PCP4 PDE1A PDE5A PDE6B PDGFA PDZD4 PDZK1IP1 PECR PEF1 PEX2 PF4 PF4V1 PFAS PGA4 PGBD3 PHETA2 PHKG2 PHOSPHO1 PIGL PIGN PIP5KL1 PITX3 PJVK PKD2L1 PKMYT1 PLA2G2A PLCXD1 PLEK2 PLEKHH1 PLK2 PLVAP PMEL PNLIPRP3 PNN PNPLA2 POFUT2 POLQ POLR2B POLR2J2 POLR3F PORCN POU2F2 PPAN PPBP PPDPF PPIE PPP1R13B PRAP1 PRB1 PRB3 PRDX2 PRDX3 PRIMA1 PRIMPOL PRKAG3 PRKAR2A PRKAR2B PRLHR PRM1 PROB1 PROC PRPF31 PRR23A PRR29 PRR33 PRR5 PRRT1 PRRT4 PRSS41 PRUNE1 PSD PSPH PSTK PTBP1 PTCH1 PTCRA PTK2 PTPN13 PUS1 PVALB R3HDML RAB1B RAB2B RAB3IL1 RAB40B RABGGTB RAC3 RAD18 RAD54B RALGPS1 RANBP1 RANBP6 RAPSN RARA RARG RASA4 RASGEF1C RBAK-RBAKDN RBM38 RBM44 RBMS2 RDH10 RDH13 RDX REEP1 REG1A RERG RETN RETNLB RFLNB RFPL2 RGL1 RGS12 RGS14 RGS2 RHBDL1 RHOBTB1 RILP RIMBP2 RIPOR1 RLBP1 RNASE1 RNASEH1 RNF146 RNF151 RNF207 RNF208 RNF223 RNF41 RNH1 ROBO3 RPL3 RPL3L RPP25 RRM2 RTL8B RTN4RL1 RUBCNL RUNDC3A RWDD2A SALL3 SAMD11 SAMHD1 SBK2 SCARA3 SCARF1 SCGB1A1 SCGB3A1 SCHIP1 SCOC SCRN2 SDR42E1 SDSL SEC14L3 SEC14L4 SEC14L5 SEC61A2 SELENBP1 SELP SEMA6B SERINC2 SERPING1 SESN1 SETD2 SETD9 SEZ6 SFRP2 SFXN2 SGF29 SGMS2 SH3BGRL2 SH3BP4 SHD SHFL SHISA4 SHISA7 SHISA8 SHMT1 SHOX SIRT5 SLAMF9 SLC10A2 SLC12A5 SLC14A1 SLC17A7 SLC18A3 SLC22A10 SLC22A11 SLC22A17 SLC22A2 SLC23A1 SLC23A2 SLC24A1 SLC25A19 SLC25A29 SLC25A45 SLC25A47 SLC26A1 SLC29A2 SLC30A9 SLC35D1 SLC35D3 SLC35E3 SLC38A5 SLC39A5 SLC4A1 SLC4A5 SLC50A1 SLC5A2 SLC6A18 SLC6A19 SLC6A5 SLC6A8 SLC9B2 SLF2 SMARCB1 SMC3 SMCO2 SMG9 SMIM1 SMIM24 SMIM35 SMIM5 SMIM8 SMO SMOC1 SMOX SMPD2 SMR3A SNCA SNCB SNTA1 SNX25 SOCS1 SORBS3 SOX6 SPACA9 SPAG8 SPANXN2 SPARC SPATA32 SPATA4 SPATA6 SPDYE5 SPEM2 SPHK1 SPINK7 SPINK8 SPOCD1 SPP1 SPSB4 SPTA1 SPTBN4 SPTLC1 SREBF1 SRF SRPK3 SRRD SRRM5 SS18L1 SSBP3 SSH3 SSTR3 SSUH2 ST6GALNAC4 STPG3 STRADB STXBP4 SULT2A1 SUPT16H SUV39H2 SV2A SYCE2 SYCP2 SYNC SYNE3 SYNGR4 SYT15 SYT3 TACR1 TACR2 TADA1 TAF4 TAF5 TAL1 TANC1 TARS3 TAS2R10 TAS2R19 TAS2R60 TAT TBATA TBC1D3L TBCB TBCCD1 TBKBP1 TBL3 TBXA2R TDRD3 TDRD9 TEAD1 TEDC2 TEFM TEKT4 TEKTIP1 TENT5C TESMIN TEX101 TEX38 TFDP2 TFF1 TGFB1I1 TGM2 TH THBS1 THEM5 THSD7A TIGD1 TIGD7 TJP3 TLCD1 TMC5 TMCC2 TMEM120B TMEM145 TMEM158 TMEM169 TMEM182 TMEM229B TMEM238 TMEM252 TMEM253 TMEM33 TMEM40 TMEM45B TMEM59L TMEM63B TMEM81 TMOD1 TMPRSS7 TMSB4Y TMTC1 TNFAIP6 TNFRSF4 TNNC2 TNS1 TOP6BL TOR2A TP53I11 TPGS2 TPPP TPSG1 TPTE2 TREML1 TRIM10 TRIM3 TRIM58 TRIM69 TRMT61B TROAP TSEN15 TSHB TSPAN1 TSPAN5 TSPO2 TSPYL2 TTC12 TTC22 TTC7B TTI1 TUBA3D TUBA8 TUBB1 TXNDC16 TXNRD3 TYK2 TYW5 UAP1 UBE2E1 UBE2O UBE2U UBE3A UBL4B UBQLN3 UBXN6 UCKL1 UCP3 UGT3A1 UNC5CL UPF3B UPK3B USP14 USP17L2 USP30 USP45 USP46 USP53 UTF1 VASH1 VCPKMT VCY VEPH1 VIL1 VIPR1 VWA1 VWA2 VWA7 VWA8 VWCE WDCP WDR18 WFDC2 WFDC3 WHR1 WNK4 WNT3A WNT4 WSCD2 XCR1 XG XK XKR5 XKR7 YARS1 YBX3 YIPF2 YPEL4 YTHDC1 ZBED2 ZBTB3 ZBTB41 ZBTB6 ZBTB9 ZDBF2 ZDHHC19 ZFP14 ZFP28 ZFP41 ZFP42 ZFP69 ZIC4 ZIC5 ZMYM1 ZNF10 ZNF112 ZNF121 ZNF157 ZNF197 ZNF202 ZNF205 ZNF211 ZNF222 ZNF225 ZNF232 ZNF235 ZNF251 ZNF280B ZNF281 ZNF30 ZNF333 ZNF337 ZNF354A ZNF354B ZNF385D ZNF41 ZNF415 ZNF439 ZNF446 ZNF479 ZNF492 ZNF501 ZNF512 ZNF513 ZNF540 ZNF566 ZNF57 ZNF578 ZNF589 ZNF606 ZNF623 ZNF627 ZNF658 ZNF681 ZNF682 ZNF69 ZNF700 ZNF736 ZNF74 ZNF776 ZNF799 ZNF839 ZNF843 ZNF883 ZNF888 ZNHIT2
